Source: Rummagene, which extracts columns of genes from supplementary tables. Genes are given as human symbols even where the study used another organism, and not in the table's order.

Genes (9): PTEN VHL MET TP53 PBRM1 MTOR SETD2 CDKN2A BAP1
Column: 13059_2019_1892_MOESM1_ESM.docx-9-gene; 13059_2019_1892_MOESM1_ESM.docx-10-gene
Caption: of single cells freshly isolated from tissue biopsies and clonally expanded in vitro (Fig. **1**)  Additional file 1. Supplementary figures (Figure S1-S8) and tables (Table S1-S6)

Genes (14): AQP1 COL1A1 CUBN PAX8 CALB1 SLC17A3 UMOD SLC9A3 PDZK1 ACTA2 SLC5A12 SLC22A7 PECAM1 PAX2
Column: 13059_2019_Article_1892.nxml--Unnamed_0
Caption: of kidney cancer were further explored. A comparison of somatic mutation profiles showed that KT**1**  QPCR primers for gene expression analysisACTA2AQP1CALB1COL1A1CUBNKIM1 (HAVCR1)LPR2Nephrin (NPHS1)PAX2PAX8PDZK1PECAM1Podocin (NPHS2)SLC5A12SLC9A3SLC17A3SLC22A7UMODVCAM1/CD106

Paper: PMC6918713
